Paper: PMC5729422
Gene lists read by software from the paper's tables and supplementary files (Rummagene). Names were converted to human gene symbols, whatever the organism studied; row order is not kept.

Column: 13046_2017_Article_641.nxml--Gene
Caption: Island, NY, USA according to the standard TRIZOL method. First-strand cDNA was synthesized from **1**  Primers for qRT-PCR of FABP1 to 7FABP1FABP2FABP3FABP4FABP5FABP6FABP7GAPDH
Genes (8): FABP2, GAPDH, FABP1, FABP5, FABP3, FABP7, FABP6, FABP4
